Paper: PMC3510170
Source: Rummagene, which extracts columns of genes from supplementary tables. Genes are given as human symbols even where the study used another organism, and not in the table's order.

Column: pone.0049887.s006.xlsx-Sheet1-Genes_up-regulated_by_Low_Dox_and_High_Dox_treatments
Caption: of genes which were upregulated by both Low Dox and High Dox treatment groups (**Table S2**)  Genes up-regulated by Low Dox and High Dox treatments(XLSX)  Click here for additional data file
Genes (159): ACAD8 ACVR1B AKAP1 AKAP12 AP3S1 ATG101 ATP1A1 B2M CADPS2 CAMKK2 CBLL1 CDC14B CDC25A CEBPD CERS6 CHKA CHN2 CHPT1 CKAP2 CKB CLGN CREB3L2 CYP2U1 DBI DCXR DGKE DHCR7 DNAH5 DNAJB9 DUS1L EAF2 EFNA5 ERN1 ERRFI1 F2RL1 FADS1 FADS2 FAM43A FASN FBXO31 FGD4 FOSL2 FYRD1 FZD5 GCH1 GLUD1 GLUD2 GLUL GPAT4 GRHL2 H2AZ1 HBEGF HERPUD1 HMGB2 HOPX IDI1 IGF1R IQUB JADE1 KDM7A KLF15 KLF4 KLF6 KNSTRN LDLR LIFR LONRF1 LRIG1 LRRFIP2 MAF MALT1 MFSD6 MICAL2 MORC4 MTMR9 NANS NAT1 NBN NEDD4L NFIL3 NFKBIA NNT NR4A1 NR5A2 ORM1 ORM2 OSGIN2 OTULINL PACSIN2 PARP12 PDLIM1 PDZD2 PDZRN3 PER1 PHACTR2 PICALM PNMA1 PPFIBP1 PPM1B PPP1CB PRKAB2 PRKAR2B PRR15L PTPRN2 PXYLP1 PYGB RALGPS2 RALY RANBP10 RANBP2 RDH10 RHOB ROR1 RPN1 SAT1 SCAP SGK1 SHROOM3 SIPA1L2 SLC15A2 SLC16A9 SLC1A1 SLC26A3 SLC2A3 SLC31A2 SLC35F2 SNAI2 SOCS2 SPOCK1 SRD5A1 SSR3 SSX2IP STEAP4 STYK1 TACC2 TASP1 TBC1D8 THOC5 TIPARP TMCC3 TMT1A TNFRSF10B TPD52 TPM1 TSC2 TSC22D1 TSPYL2 UBE2G1 UBE2J1 VCL VLDLR WDR41 WIPI1 WNK3 WWC1 ZBTB1 ZNF189 ZNF589 ZNG1A

Column: pone.0049887.s007.xlsx-primer_sequence-Supplementary_Table_3
Caption: relative gene expression using QGene96 software (http://www.gene-quantification.de/download.html#qgene). Sequences for each primer set are in **Table S3**  Sequences of primers for q-RT-PCR(XLSX)  Click here for additional data file
Genes (11): ACVR1B AKT1 AR CDC25A FGD4 PDZD2 RHOB SOCS2 SSX2IP STYK1 UBE2C

Column: pone.0049887.s005.xlsx-common_upregulate-Genes_up-regulated_by_DHT_Low_Dox_and_High_Dox_treatments
Caption: up-regulated genes, which showed that TC-AR shared some common biological influence with endogenous AR (**Table S1**)  Genes up-regulated by DHT, Low Dox and High Dox treatments(XLSX)  Click here for additional data file
Genes (43): ABCC4 ABHD2 ACSL3 ANKH ATAD2 AZGP1 BMPR1B BTG1 C1orf21 CENPN ELL2 ELOVL7 EMP2 FKBP5 GNMT GREB1 HOMER2 HPGD IRS2 KCNMA1 KLK2 KLK3 KLK4 LOX LPAR3 MBOAT2 MPHOSPH9 MYBPC1 NCAPD3 PLPP1 PMEPA1 PTGER4 RAB3B RHOU SLC16A6 SLC43A1 SLC45A3 SORD STK39 TARP TMPRSS2 TNFAIP8 ZBTB16
